Paper: PMC9952050
Gene lists read by software from the paper's tables and supplementary files (Rummagene). Names were converted to human gene symbols, whatever the organism studied; row order is not kept.

Column: antibiotics-12-00392.nxml--Samples
Caption: MED4, MED5 and MED6. The results for all presumptive resistance phenotypes are presented in **Table 3**  Presumptive CP-CRE, non-CP-CRE, and non-CRE isolated from wastewater samples after 24 h of incubationMED3MED4MED5MED6MED7
Genes (5): MED24 MED6 MED4 MED7 MED27
